Paper: PMC12409575
Source: Rummagene, which extracts columns of genes from supplementary tables. Genes are given as human symbols even where the study used another organism, and not in the table's order.

Column: ao5c02881.nxml-5-Unnamed_0
Genes (10): ATP5PF, F10, F11, F12, F2, F3, F5, F7, F8, F9
